Gene lists read by software from the paper's tables and supplementary files (Rummagene). Names were converted to human gene symbols, whatever the organism studied; row order is not kept.

Genes (12): TRIM46 TRIM28 TRIM56 TRIM35 TRIM41 TRIM32 TRIM21 TRIM6 TRIM29 TRIM22 TRIM25 TRIM14
Column: fcimb-14-1420854.nxml-Table_1-TRIM_proteins

Paper: PMC11284085
